Paper: PMC9715664
Gene lists read by software from the paper's tables and supplementary files (Rummagene). Names were converted to human gene symbols, whatever the organism studied; row order is not kept.

Column: 41598_2022_24788_MOESM2_ESM.csv--Sample_Name
Caption: Supplementary Information 2
Genes (6): ACKR2 CENPX DIO2 DIO3 MAB21L3 UBA7
